Gene lists read by software from the paper's tables and supplementary files (Rummagene). Names were converted to human gene symbols, whatever the organism studied; row order is not kept.

Genes (48): TWF1 RAC1 RDX MICALL2 RHOB RHOA CORO1C RHOC SVIL MPRIP CORO7 TWF2 RUFY3 WDR1 MICAL1 WASHC2A DMTN MICAL2 NEXN SPIRE2 LIMK1 TRIP10 SCIN AIF1 RHOD PFN3 WASHC2C MICAL3 SPIRE1 FLNB CFL1 ROCK2 WHAMM PFN2 CDC42 SHROOM3 FLNA LMOD2 FMN2 PFN1 TRIOBP FSCN2 DIAPH1 CFL2 FSCN1 ROCK1 PALLD EPS8
Column: 12964_2025_Article_2628.nxml-Table_1-Gene_symbol; 12964_2025_Article_2628.nxml-Table_1-Gene_ID

Genes (9): FLNA CFL1 FSCN2 MICAL2 FLNB SPIRE2 NEXN CORO1C MPRIP
Column: 12964_2025_Article_2628.nxml-Table_2-Gene_Symbol; 12964_2025_Article_2628.nxml-Table_2-GENE_ID

Paper: PMC12896057
